Paper: PMC4430925
Gene lists read by software from the paper's tables and supplementary files (Rummagene). Names were converted to human gene symbols, whatever the organism studied; row order is not kept.

Column: 12885_2015_1278_MOESM2_ESM.xlsx-suppdatagrejen-Mutvei_et_al_BMC_Cancer_2015_Additional_file_2
Genes (8): NOTCH4, NOTCH2, JAG2, JAG1, DLL4, NOTCH1, NOTCH3, DLL1
